Paper: PMC8599691
Gene lists read by software from the paper's tables and supplementary files (Rummagene). Names were converted to human gene symbols, whatever the organism studied; row order is not kept.

Column: 41598_2021_1799_MOESM2_ESM.xls-Table_S3_Gene_signatures-Unnamed_1
Caption: explored gene expression changes in CMT64 cells following TGF-β and/or TNF-α treatment (Supplementary Table **S1**)  Supplementary Tables
Genes (519): SORCS2 BHLHE40 MPP2 RHOQ PTK2B DUSP8 LGMN IGSF11 ADAM12 PLAAT3 TTPAL RASL11B DPYSL3 ATP8B2 DNAJB5 ZYX ANGPTL2 MMP24 BDP1 RBM27 FBXO17 ADAMTS6 MDN1 IGLON5 SSX2IP ADSS1 SYT12 PGM3 INPP5A TPM1 PTPN14 BACE1 ASS1 DLG5 ATM CCN2 PLK2 BTG3 NCS1 SPEG SEPTIN6 ZEB2 CARD10 SIGLEC15 MMP10 EPHB2 ENDOD1 NRIP1 PFKFB4 ROR1 MAP6 EXT1 SERPINB9 MID2 RIF1 FEZ2 FES PLAU UCHL1 GLIPR1 TTLL4 TEAD2 ANO1 PHTF2 TASOR2 ITGB1 IGFBP4 RHOC SHANK2 GALNT3 HOXA1 MAN1C1 CDK5RAP2 MYO9A RNF152 RGS12 ARHGEF19 CCN1 TUBB3 PLXNA4 SYTL5 TPBG GFRA1 NAV1 FAM171A1 E2F7 CSRNP1 GADD45G MYSM1 CHST11 CCSER2 OSBPL8 IL34 CERCAM BMPR2 KLHL1 GNB4 IRX3 ADGRA1 TTC7B CDC42EP1 RAMP1 PTPRB MAP1B DPY19L1 CPNE8 CASTOR1 IL11 ADD2 NAV2 C1GALT1 CACNA1G KLHL11 ARID3A SOX4 WNT9A RHOB GJA1 LRRC8C IFFO2 THBS1 TARM1 B4GALT1 METRNL BLCAP EPB41L1 RELT THNSL1 NUAK1 LTBP3 SPARC L3MBTL3 COL7A1 AK1 WLS IL18RAP ZFAND4 MGA NUP153 MMD NGF LHFPL6 CHN1 ZBTB3 ANKRD1 DZIP1L GATM PYY CCSAP ATXN1 LHFPL2 LAYN SERINC2 PTGS1 NRP2 STARD5 DYNC2H1 DHRS3 PODNL1 KIRREL1 SKIL RASSF5 RHOBTB3 HIPK2 CYP1B1 TBC1D1 GAB2 TMCC2 MAPK13 GPC1 ATRX WNT7A LSP1 PRSS23 CREB3L1 SMTN PIK3CB NSMCE3 CDK5R1 NPR2 COL5A1 NCAM1 BBS12 GABRE EFNB2 MIMS2 TFR2 PRNP CRIP2 PDGFA CTSE CARMIL1 FN1 AIF1L DAAM1 NES PKHD1 SSPN PPP1R18 DST GLCE WNT7B PDGFC PTPRM USP43 CTXN1 APBA1 CNN2 APBB2 VGF ELFN1 CALD1 CTTNBP2NL UTRN FBXO30 FGD3 NIN SEPTIN5 ENC1 C1S TULP4 PHLDB3 ARG1 FGF2 ST6GALNAC4 FOSL2 ARL4C LRRK2 TMEFF1 AFF4 NRG1 AHR PKIA ODAPH HMGA2 ABTB2 TUBA1A GALC MYO10 NOL8 CCN4 BHLHE41 IGF1R RAB11FIP2 HIP1 ABTB3 ADARB1 PRSS27 RDH10 GJB3 FAM13B TEAD3 CHD7 SLC25A32 EDEM3 TTC39C SPN HEG1 ITPR1 FKBP7 SNN UBTD1 ZBTB38 MSANTD3 FKBP14 TRIM54 FRMPD1 SMC5 ADGRA2 PDLIM7 LY75 CORO6 LTBP2 UBE2F PRRG4 JAG1 MCC SCX ACTN1 DIPK1A AMMECR1 UBTD2 PROS1 PITPNC1 FSTL3 LNPK MAP3K20 ITGAV ATP2B4 TNS1 KRT14 PDZD4 LDLRAD4 HOOK3 PHF20L1 ENTREP1 CLDN4 FLNC PHACTR2 HILPDA NHSL1 EPN2 PTAR1 HAS2 NREP CASP8AP2 FST CRLF1 HSPA13 LTBP4 DLG1 LIF USP11 SCHIP1 FOSB JUN ADAM8 STARD13 HTRA1 LCOR FNDC3B NR1D2 PRICKLE1 OSTM1 INHBA CLASP2 PMEPA1 CSF1 BMP7 BDNF NOCT CCNE1 ADAMTS7 CAMK2N1 PRKDC VASN FOXF1 SCOC PLA2G4A MEX3A ACVR1 SLC35B4 SAMHD1 VEZF1 GXYLT1 HOXA6 SLC4A4 USP34 ERFE ULBP1 PPFIBP1 FBLN2 ZEB1 RO60 DYNAP EEA1 METTL27 CD109 CRYAB PLEKHO1 TASOR MYZAP UPRT HMOX1 SEMA4F MYO5A LTBP1 SETD7 BMP1 BDH2 SGK1 CADM4 CHRNA1 CNNM4 CAST MSN PAK6 GFOD1 LRRC8B SPSB1 JUNB SEMA4D CTSC TCF7 PPP1R13L JPH1 IER3 RCN3 KLHL30 SLC20A1 CRISPLD2 STK38L LRATD1 AOX1 NKAIN1 PPM1J DUSP5 ANXA6 SYN1 FBXO36 ANKRD44 NNAT SH3BGRL2 PIM1 CTSW PARVB ZC2HC1A KLHL26 KLF9 OLR1 APPL1 TMEM151B PLSCR2 PCOLCE2 RFLNB LRCH2 PRKG2 SERPINF1 CCP110 DUSP28 GADD45A GHR PCDHB5 COL27A1 ITGB2 HCK MICALL1 PIEZO1 PLS3 TMX3 CSF2 KLHDC8A PRSS22 PADI1 DYRK3 SMAD7 FZD2 TNFAIP3 REM2 FXYD5 DBN1 PWWP3B CDH6 MAST4 OSR1 CISH LPP CCL17 KATNAL1 OTUD4 VASH1 ITGA5 PFKFB3 SH3BP2 VWA5A SERPINE1 HERC3 DZIP3 PTGS2 MIOS ARID5A TMEM64 HSD3B7 PLEKHA2 FRMD6 NPTXR USP31 CSGALNACT1 MYO7A PALS1 SDC3 LGR6 MFHAS1 RBPMS2 AKAP11 DCBLD2 FNBP1L DPY19L4 DSE NR4A2 IGFBP7 LCE1F CPEB2 CPLANE1 GADD45B F2R MFGE8 COL1A1 RRAD CEP170 TNNT2 POGK LAMP2 FZD1 DNAJA4 CTSL MMP14 MAGED2 CCDC88A CTIF IER5L CRIM1 PCDH1 PARD6G FRMD4A NOS1AP HOXA5 AMOTL1 F3 TIMP1 COQ10B HK2 TCP11L1 WDFY3 SLC12A6 MAP3K2 XPO4 EDN1 PRRX2

Column: 41598_2021_1799_MOESM2_ESM.xls-Table_S3_Gene_signatures-Unnamed_2
Caption: explored gene expression changes in CMT64 cells following TGF-β and/or TNF-α treatment (Supplementary Table **S1**)  Supplementary Tables
Genes (228): ARL14 PHLDA2 ALDH3A1 CIDEB SPIRE2 APOA1 ANKS4B PKLR GNGT2 HPSE PPP1R1B GJB1 MLLT3 CLEC2D MMP28 CX3CL1 KCTD14 NGEF EPHX1 TJP3 MYLK TTR CFB LGALS2 FAAH RORC LY6D CHST1 RBP4 CALR3 TFCP2L1 TERF1 DEPP1 MAPT ERMP1 TLCD5 UGT1A6 ZBTB7C GPD1 SEMA4A HPX HRCT1 SELENOP HAL PLLP PLS1 CBLC TTC39A GIPC2 SLC26A11 C1RL GSTA3 ANXA10 TFF2 PLIN4 EPS8L3 FAM3D VSTM5 BACE2 ID3 UAP1L1 ERBB3 TMT1B CCL15 ITGB7 CYP2S1 RTN4RL1 PTPRU ALDOC GLDC USH1G KIF5C CBLN3 LGALS4 TCF23 ADH7 CMTM7 SELENBP1 GPD1L IQGAP2 GALNT12 IL1RN SLC44A3 FER1L6 TNFSF13 CXCL17 CFTR HABP2 IGFBP5 CXCL5 SMTNL2 DIPK1B PACRG ITIH2 ANXA11 TMPRSS2 AGAP2 APOC2 ITGA1 CLIC3 ABCB4 CPN1 NPY4R GRTP1 GALM CEBPA ATP7B DBP AMHR2 DNAJB13 CBR3 PAX9 PLA2G7 DIO3 TFF1 MEP1A TSPAN15 SUOX GPR146 WFDC1 LRRC26 KRT4 LGALS3BP TSPAN1 ERLN BCAS1 LDHD CROT ACOT1 COBL ELF3 FRAT1 CIDEC TCEA3 VSIG1 SMPD3 DGAT2 KRT13 GSTM1 CPNE2 SLC16A6 KLF15 NOTCH1 EGLN3 NRN1 HSD17B14 SPI1 NQO1 GCNT3 MYO15B TNXB TMEM125 PROSER2 FOS PCSK6 MYH14 IGDCC4 NID2 FGF21 HNF1A ATP8B1 KLB ATOH8 PAPLN RBBP8NL VIL1 ANGPTL8 MUC4 SPTSSB ALDH1A1 P2RX4 DQX1 ATP2A3 ADAP1 SLCO2A1 CABLES1 CD53 RGS11 IL33 REG4 CMTM8 DIO1 PTPRH RAB27A NPW WNK4 PLEKHG6 ANGPT2 AQP11 RGL1 GLOD5 FGF1 PTPN6 VNN1 ADORA2A GRIN1 BICDL1 FBP2 CELF4 DEF6 AQP8 APELA WNT4 PDZK1IP1 TPM2 SGPP2 MT2A AMDHD1 ACAA1 FAM43A ITGA7 FRAT2 SULT1C2 SACK1E SMAGP GGT6 YPEL2 CDX2 TFF3 GSTA4 FFAR4 VCAM1 MMP15 SLC67A1 PGLYRP1 GSTA1 ARHGAP40 FUT2

Column: 41598_2021_1799_MOESM2_ESM.xls-Table_S3_Gene_signatures-Unnamed_4
Caption: explored gene expression changes in CMT64 cells following TGF-β and/or TNF-α treatment (Supplementary Table **S1**)  Supplementary Tables
Genes (30): MMP11 COL1A2 FN1 POSTN COL3A1 SPP1 ITGAX ADAMTS14 MMP1 COL11A1 ADAM12 VCAN TIMP1 COL10A1 FAP MMP12 LOXL2 COL5A2 SULF1 MFAP2 COMP SERPINH1 MMP9 ACAN COL1A1 TGFBI COL5A3 COL7A1 ADAM8 COL5A1

Column: 41598_2021_1799_MOESM2_ESM.xls-Table_S3_Gene_signatures-Unnamed_5
Caption: explored gene expression changes in CMT64 cells following TGF-β and/or TNF-α treatment (Supplementary Table **S1**)  Supplementary Tables
Genes (28): TLL1 DPT CCN1 RECK FLRT2 MFAP5 LAMA2 FBLN5 TNXB A2M COL4A3 COL14A1 CCN2 DDR2 FBLN1 DCN ABI3BP GPM6B MFAP4 ECM2 MYH11 FGF2 COL4A6 JAM2 COL4A4 PDGFRA LAMC3 ITGA9

Column: 41598_2021_1799_MOESM2_ESM.xls-Table_S3_Gene_signatures-Unnamed_7
Caption: explored gene expression changes in CMT64 cells following TGF-β and/or TNF-α treatment (Supplementary Table **S1**)  Supplementary Tables
Genes (25): PRSS8 MARVELD2 ERBB3 OCLN MYO5B CLDN4 SPINT1 IRF6 ADGRG1 GRHL2 CDS1 CGN GALNT3 CDH1 ESRP1 AP1G1 ESRP2 MAP7 CTNND1 F11R MARVELD3 HOOK1 ATP8B1 DYNC1LI2 CNOT1

Column: 41598_2021_1799_MOESM2_ESM.xls-Table_S3_Gene_signatures-Unnamed_8
Caption: explored gene expression changes in CMT64 cells following TGF-β and/or TNF-α treatment (Supplementary Table **S1**)  Supplementary Tables
Genes (52): POSTN GYPC COL10A1 SULF1 SPARC COL8A1 CALD1 PMP22 ITGA11 COL1A2 COL6A3 COL3A1 ADAMTS2 DACT1 ZEB2 COL5A1 VCAN ANTXR1 VIM COL6A2 AEBP1 ADAM12 SYT11 PDGFRB BNC2 LOXL2 AXL FN1 FAP LRRC15 ADAMTS12 HTRA1 NID2 PCOLCE ANGPTL2 COL5A2 MMP2 OLFML2B FSTL1 CMTM3 CDH2 INHBA CNRIP1 MSRB3 COL1A1 FBN1 EMP3 SPOCK1 THBS2 NAP1L3 COL6A1 GPC6
